Paper: PMC5641085
Gene lists read by software from the paper's tables and supplementary files (Rummagene). Names were converted to human gene symbols, whatever the organism studied; row order is not kept.

Column: oncotarget-08-71736.nxml--Symbol
Caption: cellular protrusions and cell bodies from HCCLM3 (a highly metastatic HC cell line) and SMMC772**1**  DRS of HCCLM3 and SMMC7721 cellular protrusion and cell bodiesCRABP2TUBB3CLIC3PRDX2PPP1CAALDOARRASHOXB7STXBP2PYCARDATP6V0D1ACTG1NUDT14TKTKRT19PTGDSCRIP2PIM2UBE2J2SLC25A6EMDTMSB10RGS14CDC20SZRD1MIFSCAND1TMEM54TUFMOCEL1TUBG1ILKSLC22A18ASCSRP1KIF1CPSMB8TMEM176ARPS2ALDH2DCAF7ZDHHC12TUBB2AUBE2SIL32ISG20EIF5ADAXXTCEA3RING1MTG1
Genes (49): ACTG1 ALDH2 ALDOA ATP6V0D1 CDC20 CLIC3 CRABP2 CRIP2 CSRP1 DAXX DCAF7 EIF5A EMD HOXB7 IL32 ILK ISG20 KIF1C KRT19 MIF MTG1 NUDT14 OCEL1 PIM2 PPP1CA PRDX2 PSMB8 PTGDS PYCARD RGS14 RING1 RPS2 RRAS SCAND1 SLC25A6 STXBP2 SZRD1 TCEA3 TKT TMEM176A TMEM54 TMSB10 TUBB2A TUBB3 TUBG1 TUFM UBE2J2 UBE2S ZDHHC12
